Gene lists read by software from the paper's tables and supplementary files (Rummagene). Names were converted to human gene symbols, whatever the organism studied; row order is not kept.

Genes (200): SIRT3 CBX8 RCCD1 SLC25A37 MTAP MRPL36 HAPSTR1 GATA2 VRK3 DNAJA1 RTL10 EHBP1 TLK1 TRMT6 ANXA9 EFNA4 ACOXL SNRPE HSCB C9orf78 SKIL SPINT2 ST7L HDDC3 NF2 TGFBR2 SIPA1L3 MCAT GMEB2 MYO6 AP5B1 COMMD1 LRRC41 TUBB3 VGLL3 PSD4 SMIM13 SHC1 ATXN7 ARFRP1 CFL1 PIP4P1 RPL28 MAP2K1 DEF8 OTX1 DPM3 DIDO1 IGF2R EFNA1 C2CD4C STX6 ANKLE1 DRC4 RUNDC1 PNPLA2 STN1 DDA1 BABAM1 BBS2 EFNA3 GEMIN4 OSGEP PBXIP1 H2AC18 GTPBP3 SUB1 BCL2L11 EIF3H ZBTB10 CFLAR ANO7 CHMP1A PGBD1 RPGRIP1L NEDD9 CASP10 VPS9D1 FOXP4 APOBEC3A PPP1R7 LDAH KMT5C SMIM38 FLACC1 CBX4 FNDC4 FKBP8 USE1 CHMP2B MYCBP NPAT THADA COL20A1 ZNF276 CRLS1 IRF4 HAUS6 IREB2 VPS33B APOBEC3B SPDL1 ARID3A SLC37A3 WRAP53 KIAA1614 VTI1A SIRT5 PSMD13 MYNN GATC SPATA33 MYC RAB29 PRKCI MYEOV KDELR3 TRAK2 MRPL52 THBS3 ABHD8 GOLPH3L SGSM3 NUCKS1 GID8 WDPCP HELQ ARNT GGCX SFTPB POMGNT1 RAB13 MUC1 GATAD2A MDM4 BTN3A2 ARC CASP8 MCM8 FLAD1 ATM EIF2S2 SPPL3 ATG10 VAMP8 GSPT1 SLC22A3 FANCI GIPR EFEMP2 RTEL1 PARP8 NOX4 ENSA DOCK2 CLDN11 TEFM TOR1B CRTC2 DCBLD1 ADAM15 SMG9 ADSL HSPBP1 FGFR2 ZBTB7B SF3B4 PSMA4 STMN3 TECPR1 DHX33 OGFOD1 PSCA PELI1 RPAIN KREMEN1 MAU2 SH2B3 SLURP2 TOR1A NSUN4 RPS23 METAP1D TUBA1C SLC2A4RG ABCC5 CNTROB EIF2AK4 SMU1 GOSR1 SRD5A1 AMFR KCNK6 ELL HSPA4 BOLA1 ANO8 DUSP22 SUPT4H1 LYNX1
Column: 41467_2024_46064_MOESM4_ESM.xlsx-Supplementary_Data_4-Unnamed_2

Genes (538): CASP10 EHBP1L1 SEC62 TUBA1C WDR41 PIP5K1A CERS2 RIIAD1 CFLAR ZNF200 EDEM2 NEK10 AP2A2 ITGB5 CELF6 MPI KDM4C SIRT5 SLC50A1 NUP107 ATG4B TOM1L1 ARMC10 CCDC180 MPV17L2 SMIM38 IGHMBP2 HAUS6 BRI3 TLK1 SPNS1 ARFGEF2 ALS2CL ETAA1 WDPCP SNAI1 VEZT WRAP53 SRSF3 BBS2 PDIA3 SREBF1 PLEKHM1 DEF8 MPHOSPH9 ENSA SLC17A9 CALCOCO2 SESN1 MC1R FAM193B SNX17 ARID3B VAMP8 TUBA1B USP46 PECR PLEKHO1 TXNRD2 HOXD9 RBX1 PBXIP1 GOSR1 CTSF TOMM70 IL15RA TKT SYNRG BCL2L12 RANGAP1 RCHY1 CMC2 SGSM3 CSK ARPC2 METTL27 PHF5A DUSP14 RPL13 ENTREP3 LMBR1L MTERF4 DDX52 RAD52 NFKB1 FLT3LG CBX8 RPAIN CFAP68 YME1L1 AARS2 NUDT5 TIAL1 GATA2 ARL17B COMMD3 KLHL26 SRP14 SNX2 RAB13 HMOX2 RFX5 SURF6 DDHD2 TMBIM1 TOR1B B4GALNT4 IFITM3 NFE2L1 OAS1 CTBP2 CRISPLD1 SEMA6C SETD9 SEC14L2 KIAA0513 FOXP4 MCM8 RSL1D1 PECAM1 BTAF1 STRADA MTARC1 GATAD1 EIF2S2 R3HCC1 CDK12 DUSP22 DAP3 DEF6 TMEM120B PCMT1 NUP43 KLF4 SMU1 LARP4 SPECC1 NIT2 VPS37B DNAJB12 GOLGA6C CATSPERT STXBP4 TECPR1 THADA CASP8 GSTO1 PDE12 MAPDA NBPF19 RMND1 TBC1D16 COX19 OVOL1 TOR2A ZNF576 NPIPA2 ABO NEK4 STAG3 DNAJC17 JOSD2 GPHRA PTRHD1 OGFOD1 PRUNE1 SLC38A3 MXRA7 CMSS1 LINC02210-CRHR1 PLPP5 ZNRD2 VMP1 GGCX ZNF607 MAU2 ZNF91 SLC2A8 COPS2 ECM1 TRMO PPP2R1B FAM219B SMG9 GATAD2A D2HGDH PPP2R2A TTC5 AXL CACTIN LOC105376722 RNF44 MRPS35 TPCN2 LDAH CD109 GTF3C2 SOD2 ZNF101 ZBTB10 SH3PXD2A CHMP2B POLR3C RANGRF UBA52 MLLT10 APH1A OTX1 UQCC1 TRAPPC2L ANXA4 CKMT1A MS4A6A TRIOBP RIF1 SPATA2 C9orf78 ZNF3 DNPEP OSGEP VPS53 CPT1A ISYNA1 LAYN ANKRD17 NETO2 INSYN1 TMEM69 ZBTB16 EIF3E IGF2R RASA4 POLR2L CDK5RAP3 TRPM5 ZNF346 RPF1 NEIL1 CD151 RCN1 FGF7 SETDB1 FAM177A1 CYP2D6 MYNN SNAPC4 VGLL3 MSTO1 SUPT4H1 SLC22A3 DERPC FGF10 TRIM74 GTPBP3 EIF3C CNOT9 PARP14 ANKIB1 ZNF276 SCG3 TBC1D2B POLR2J AP4E1 GUCY1A1 PSG4 GTF2IRD2B TDRD3 POMC OGFOD2 ZNF641 GIPC1 PLSCR3 PPP4R3A OS9 GTPBP1 ALCAM ORC2 RCBTB1 PAQR7 SNX32 JAZF1 SUGP1 TMEM45A EIF1AD PNKD RPN1 PAX8 PWWP3A RPRD2 POLR2J2 ATP1B3 RDH11 STRADB XPNPEP3 GSTO2 RAB1B CHD3 HELQ BTBD6 HSCB HYPK MLX MDH1 YBEY GOLGA6L4 SPATA33 NOL10 USP36 COPZ2 PHC3 PER1 NARS2 KCNK6 PNPLA2 ZNF226 ZNF404 PPM1G LILRB5 SLC15A2 NCOA4 CAD UTP4 COPS6 RNF187 CRKL PLXDC1 CFAP44 ACSF3 VPS33B MMP24OS RWDD1 MTRF1L IFT46 PRMT2IP AKAP12 SRGAP2C GCAT STX3 ZBTB7B SNU13 WDR19 MTHFD1L RPS19 TAF8 BCL2L13 CPD TBC1D7 ANO8 DMXL2 RASA4B WASHC2A MKKS SLC4A7 PIBF1 NOL12 PLEKHH3 B3GNT2 TNIP2 MTERF1 CRTC2 EMC2 UBA5 ZCWPW1 DYNC1I2 CCND3 ARL14EP LAMTOR4 WTAP POLR1A NACC1 MAN2A2 SCAP STMN3 CRLS1 RPS23 DNM1 PPA2 PPIL3 PXYLP1 VPS9D1 SYCE1L HEATR6 INO80E LRRC3C PRMT2 MTA3 GAMT KREMEN1 NFIX NICN1 SHMT1 RNF181 KNOP1 SMARCAD1 REPS1 BAZ2A RBL2 SIRT3 TMEM216 THEM4 CHMP1A HOXB6 MSRB2 DOCK8 BDH2 COPS8 USP54 DBNDD1 ATG10 SIMC1 ASH2L NF1 CFAP300 PNISR RAPGEF3 NSUN4 PIGU ACTR1A AMFR STK25 PEX16 CDH3 KPNA5 LAMC1 L3MBTL3 DRC4 LRFN4 ZNF155 MCUR1 NOTCH2NLC AKAP1 BPTF NUCKS1 MRPL23 RND2 SULT1A1 CLIC6 MRPS30 SMAD2 USP20 HOXA11 POLR2E TSLIG1 DDX31 SLC25A37 ARL17A FOSL1 LTBP2 SPINT1 SPG7 ORMDL3 CNTROB RMP64 DNAJA1 TNNT3 SMIM8 SHROOM1 TAX1BP1 MRTFA ZNF524 KDELR3 IDI1 CALHM5 IFITM1 HOXB5 GMIP PATZ1 SLC25A12 HDDC3 BZW1 BAMBI CHMP4C ANKRD11 LIPE ERBB2 NCF1 SPPL3 RPGRIP1L HAAO NAXE PHLDB3 ATOH8 TBXA2R C19orf25 MSX1 SMC2 MAP3K11 AKAP9 CALCRL COX11 TAF1B RUNDC1 USP35 ZDHHC11 TOR1A HRAS SLC2A4RG DDA1 RCCD1 BABAM1 ERLIN2 CEP89 IRF1 SLC11A1 CENPO PRC1 POGZ BAIAP2L1 NUPR1 ADAMTSL4 SIN3A FAM133B CDK9 CFL2 LYPD5 SARAF VPS35 SUN2 ATRAID RUVBL1 SPSB4 ALS2 SRD5A3 COMMD1 HEATR3 RNF138 MEPCE SCRN2 ARNT SMARCD1 GPX1 HSPA4 PREX1 NTAQ1 KANSL1 PSCA UBE2R2 IREB2
Column: 41467_2024_46064_MOESM4_ESM.xlsx-Supplementary_Data_5-Unnamed_3

Genes (45): SLC22A3 HSPA4 GATAD2A SMU1 VPS33B CRTC2 TOR1A SIRT3 TLK1 RPAIN DNAJA1 NSUN4 ATG10 BBS2 CHMP1A NUCKS1 ENSA SGSM3 CFLAR VAMP8 CASP8 MCM8 FOXP4 PSCA RCCD1 SLC2A4RG IGF2R SPPL3 CRLS1 BABAM1 COMMD1 PNPLA2 TOR1B GGCX ZBTB7B OSGEP SLC25A37 DUSP22 NOL10 TECPR1 AMFR CHMP2B ZNF276 OGFOD1 HDDC3
Column: 41467_2024_46064_MOESM4_ESM.xlsx-Supplementary_Data_6-Unnamed_4

Genes (7): MAU2 CRLS1 IRF1 SLC25A37 KDELR3 NOL10 SUPT4H1
Column: 41467_2024_46064_MOESM4_ESM.xlsx-Supplementary_Data_7-Unnamed_3

Paper: PMC10897204
